Source: Rummagene, which extracts columns of genes from supplementary tables. Genes are given as human symbols even where the study used another organism, and not in the table's order.

Genes (91): AMD1, ANKDD1A, APOL1, ARRDC2, ATG12, AURKA, B4GALT2, BLCAP, C15orf40, C19orf12, CARD8, CBFA2T2, CBFB, CBX5, CENATAC, CENPN, CFLAR, CHST12, CPNE1, CRCP, CTH, DAP3, DCLRE1C, DCTN5, DHFR2, DMAC2L, DMTF1, ECHDC2, EEF1D, EIF2AK2, EIF3L, EPB41, FAM184B, FCER2, FDPS, FLNB, GSDMB, GSR, HAUS2, HM13, IFNAR2, IKZF3, ILDR1, LYRM2, MAVS, MCM4, MDM4, NARF, NASP, NCBP3, NDUFS1, NIF3L1, PAIP1, PARVB, PARVG, PEX26, PHF7, PILRA, PML, PPHLN1, PPP2R1B, PUS1, RASSF1, RBBP4, RCC1, RPL28, RPL36A, RSRC2, SERBP1, SH3BP2, SLC3A2, SNX1, TAPBP, TCP11L1, TFDP2, TGOLN2, TMEM116, TMPO, TRIM5, TRIM66, UBE2H, VNN2, XIAP, ZNF276, ZNF397, ZNF573, ZNF611, ZNF615, ZNF621, ZNF841, ZNF844
Column: mmc2.xlsx-sharpnack_SupplementaryTable2_c-Gene
Caption: found by both our method and Wang et al. For a full comparison, see **Supplementary Table 2**  Supplementary Table 2Comparison between predicted regulatory RNA editing sites and results from Wang et al

Genes (1364): AACS, AAK1, AASS, ABCC1, ABCC3, ABCC5, ABCF3, ABHD11, ABHD2, ABHD3, ABL1, ACBD5, ACBD7, ACER3, ACOX1, ACTMAP, ACTR6, ACYP2, ADA2, ADAM19, ADAM8, ADAMTS4, ADAP2, ADAT1, ADGRE2, AEN, AFMID, AGAP6, AGFG1, AGMAT, AGTRAP, AHR, AK3, AKAP9, AKIRIN1, ALDH16A1, ALDH3A2, ALDH3B1, ALDH3B2, ALG1, ALG9, ALKBH4, ANAPC16, ANAPC7, ANGPTL4, ANKDD1A, ANKRD10, ANKRD52, ANO4, AOPEP, AP1S3, AP4S1, APAF1, APBA3, APOBEC3C, APOBEC3D, APOBEC3F, APOL1, APOL6, APOOL, ARF3, ARF4, ARFGAP2, ARHGAP1, ARHGAP11A, ARHGAP26, ARHGAP33, ARIH2, ARL16, ARPC1A, ARPC1B, ARPC2, ARRB1, ARRDC1, ARSA, ARSB, ARSD, ARSK, ARSL, ASB13, ATAD3C, ATF7IP, ATG12, ATM, ATP13A4, ATP5MC1, ATP5MC2, ATXN3, AURKA, AVEN, AZIN1, B2M, B4GALT7, BAG5, BCAS1, BCAS3, BCAS4, BCL10, BCL3, BFAR, BICRA, BKGD, BLCAP, BMAL2, BMPR1A, BPHL, BPNT1, BRCA1, BRI3BP, BSDC1, BST2, BTBD2, BTN3A1, BTN3A2, BUD23, BYSL, C11orf58, C14orf119, C15orf40, C17orf67, C1GALT1, C1QC, C1RL, C2, C21orf58, C22orf39, C2CD4A, C2orf68, C3, C3orf38, C4BPB, C6orf132, C6orf141, C9orf85, CA13, CACNB1, CALCA, CALCOCO2, CALR, CALU, CAMK1D, CAPN8, CAPS, CASP10, CASP6, CASP8, CATSPER3, CATSPERG, CAVIN1, CAVIN2, CBFA2T2, CBX5, CC2D1B, CCAR1, CCDC120, CCDC125, CCDC69, CCL28, CCNB1, CCNB1IP1, CCNDBP1, CCNG2, CCNI, CCNYL1, CD209, CD24, CD38, CD40, CD46, CD47, CDAN1, CDC27, CDC42EP5, CDC5L, CDC6, CDH1, CDK10, CDK5RAP1, CDK9, CDKL1, CENATAC, CENPH, CENPL, CENPN, CEP78, CEP97, CERK, CERT1, CFD, CFLAR, CHCHD1, CHD3, CHEK1, CHMP4C, CHRAC1, CHURC1, CIAO2A, CIITA, CINP, CLCC1, CLDN18, CLEC7A, CLINT1, CLN8, CLPX, CLTC, CMBL, CNOT8, CNP, CNPY2, CNPY3, COG3, COL14A1, COPA, COPB1, COQ10B, COQ4, COQ7, COX18, COX7A2, CPM, CPNE1, CPSF6, CPT1A, CRCP, CRIPT, CRISPLD2, CRTAP, CSAD, CSE1L, CSF3R, CSNK1A1, CSNK1D, CSRP1, CTSA, CTSB, CTSE, CTSS, CTSZ, CWF19L1, CXCL13, CXCL14, CXCL16, CYB561D1, CYB5B, CYCS, CYP20A1, CYP2C18, CYP4F3, CYTH1, DAP3, DAPK2, DAPK3, DAPP1, DARS2, DBT, DCAF11, DCAF16, DCAF8, DCPS, DCTN5, DCUN1D4, DDOST, DDX19A, DDX52, DENND1A, DENND4C, DENR, DFFA, DGCR8, DGKA, DHFR, DHTKD1, DLGAP1, DMAC2L, DNAAF10, DNAJA1, DNAJC22, DNAJC24, DNAJC3, DNAL1, DNASE2, DNM1L, DNMT1, DOK4, DOP1B, DPH3, DPY19L4, DPY30, DPYSL3, DRAM1, DRC8, DSEL, DTWD2, DTX3L, DUSP16, DUSP18, DYNLL2, ECE1, ECHDC2, ECHDC3, EEF1A1, EEF1AKMT2, EEF2K, EFHC1, EFNA1, EGLN1, EIF2AK2, EIF2AK4, EIF2B1, EIF2S1, EIF2S3, EIF3I, EIF3L, ELAPOR1, ELF1, ELF3, ELOVL5, ELP2, EMILIN2, EMP2, EMP3, ENOSF1, ENTPD4, ENTPD5, ERAP1, ERAP2, ERBB3, ERO1A, ESAM, ESRRA, ESYT2, ETS2, EXOC8, EXOSC2, EXOSC6, EZH1, F11R, F2R, FAABTP, FADS1, FAM114A1, FAM177A1, FAM178B, FAM20B, FAM3A, FANCD2, FARSB, FASN, FASTK, FBN1, FBXL20, FBXO27, FBXO34, FBXW8, FCF1, FDPS, FGD2, FGD6, FGFR1, FHDC1, FHL2, FHOD3, FIS1, FKBP11, FKBP14, FKBP1B, FKBP9, FLAD1, FLCN, FLNA, FN1, FNTA, FOXK1, FOXK2, FOXRED2, FPGS, FTO, FURIN, FUT2, GABPB2, GAL3ST4, GALM, GALNT6, GANAB, GAS7, GATC, GATD1, GBP3, GBP4, GCLM, GCNT2, GDF15, GDPD1, GEMIN6, GET4, GFPT1, GGCX, GGT1, GGT5, GINS1, GINS4, GIPC1, GJC1, GK, GK5, GLB1L3, GLDC, GLG1, GLRX3, GLS, GLTP, GM2A, GMCL1, GMEB1, GMPS, GNB4, GNB5, GNE, GNL3L, GNMT, GNPNAT1, GNPTAB, GNPTG, GNS, GOLGA3, GOLM2, GOLPH3L, GON4L, GPAT4, GPC6, GPCPD1, GPI, GPNMB, GPR132, GPR153, GPR157, GRAMD1A, GRB2, GRWD1, GSDMB, GSPT1, GSR, GSTCD, GSTM5, GSTO1, GSTT1, GTF2F1, GTF2H2C, GTF2H3, GTF3C2, GTPBP10, GTPBP3, GXYLT2, H1-4, H2AC6, H2AZ2, H6PD, HACD2, HAPSTR1, HAUS2, HAVCR2, HCFC1R1, HCLS1, HEATR3, HEATR5A, HELLS, HERPUD1, HERPUD2, HFE, HGSNAT, HIF1A, HIF3A, HINT1, HLA-DOA, HLA-DQA1, HLA-DQB1, HLA-E, HNMT, HNRNPF, HOOK3, HOPX, HP, HP1BP3, HSBP1L1, HSCB, HSD17B1, HSD17B12, HSDL1, HSDL2, HSH2D, HSPA5, HSPD1, HUNK, ICAM1, ICAM4, ICMT, IDH2, IDS, IDUA, IFI16, IFI44L, IFI6, IFNAR1, IFNAR2, IGBP1, IGFBP3, IKBIP, IKZF3, IL10RB, IL11, IL12RB1, IL17RA, IL17RB, IL17RD, IL27RA, IMPACT, INPP5B, INTS11, INTS15, INTS7, IQSEC2, IRAK1, IRAK2, IRAK4, ISG20L2, ITGA3, ITGAX, ITGB3, ITPA, ITPRIPL2, ITSN2, IVD, IYD, JAK3, KANK2, KCNE3, KCNJ14, KCNJ8, KCNK6, KCNMA1, KCTD20, KCTD7, KIAA1143, KIF1B, KIF1C, KIF3B, KIFC1, KLC1, KLHL27, KLHL6, KLRD1, KPNA6, KRABD2, KREMEN1, KRIT1, KRTCAP2, KSR1, L2HGDH, LAIR1, LAMP2, LAMP3, LANCL1, LARP1B, LDAF1, LEO1, LFNG, LGALS3, LHX4, LIAS, LIF, LIG3, LILRA6, LIMD1, LIMS1, LLPH, LMAN1, LNPK, LONP2, LONRF3, LPIN2, LPP, LRCH3, LRIG3, LRP10, LRP11, LRP5, LRRC36, LRRC56, LRRC57, LRRC58, LSM7, LTAP1, LTBP3, LTO1, LY6G5B, LY75, LYNX1, LYPD1, LYRM2, LYRM7, LYST, LZIC, LZTS2, MACC1, MAFK, MAGT1, MALT1, MANSC1, MAP3K13, MAP4K4, MAPK15, MAPK1IP1L, MAPKAPK5, MAVS, MBD3, MBD5, MC1R, MCAT, MCCC2, MCM3AP, MCM4, MCM8, MCRIP1, MDM2, MDM4, MEAF6, MED18, MED28, MED29, MED6, MEGF8, MEGF9, MELTF, MESD, MET, METTL2A, METTL2B, METTL8, MFAP4, MFN1, MFSD11, MFSD2A, MFSD2B, MGAT4A, MGRN1, MICA, MICB, MIGA1, MINDY1, MIS12, MISO1, MMACHC, MMP15, MOAP1, MORN1, MPHOSPH8, MPV17, MPV17L, MREG, MRI1, MRM2, MRPL20, MRPL30, MRPL52, MRPS10, MRPS15, MRPS16, MRPS17, MRPS21, MRPS27, MRPS30, MRTFB, MRTO4, MS4A7, MSMP, MSR1, MTDH, MTPAP, MTR, MTRF1, MTUS1, MUC20, MX1, MX2, MXRA7, MYH14, MYO19, MYO1C, MYO3B, MYO6, MYORG, N4BP2L2, NAA40, NAAA, NAMPT, NASP, NAT9, NBPF1, NBPF9, NCBP3, NCLN, NCSTN, NDE1, NDRG3, NDUFB1, NDUFB7, NDUFC2, NDUFS1, NDUFV3, NEDD9, NEIL1, NEIL2, NFAT5, NFATC2IP, NGEF, NGRN, NIBAN1, NICN1, NIF3L1, NIP7, NLGN2, NLRC5, NMRAL1, NOCT, NOL9, NOM1, NOP58, NPHP3, NPLOC4, NPTX1, NR2F6, NRIP3, NSUN4, NT5C2, NUCB1, NUCKS1, NUDT16L1, NUDT19, NUDT4, NUP155, NUP42, NUP43, NUP85, NXN, OAS3, OASL, OBSCN, OIP5, OPA3, OPRD1, OPTN, ORAI2, OSGEPL1, OSTM1, OTUD7B, PACS2, PAICS, PANK2, PAPLN, PAQR5, PARP14, PATJ, PAWR, PBLD, PCBD2, PCCA, PCCB, PCDHB16, PCF11, PCGF3, PCP4, PCYOX1, PCYT1A, PDCL, PDE12, PDE6B, PDK1, PDP2, PDPR, PECAM1, PECR, PEX13, PEX26, PFAS, PGAM5, PGC, PGK1, PGPEP1, PGS1, PHACTR4, PHAX, PHC3, PHLDB1, PI4K2B, PIGM, PIGO, PIGX, PIK3C2B, PIP5K1A, PIWIL2, PKD1, PKD1L1, PLA2G10, PLA2G12A, PLAUR, PLBD2, PLCXD1, PLEKHA2, PLEKHB2, PLEKHG2, PLIN3, PLIN5, PLK4, PLPP5, PLSCR1, PMP22, PMS2, PNMA2, PNMA8A, POFUT1, POFUT4, POGLUT3, POLE2, POLG2, POLH, POLR1B, POLR1E, POLR2D, POLR2J3, POLR3H, POU2F3, PPFIBP1, PPIA, PPIE, PPIL3, PPM1K, PPP1R12B, PPP1R13L, PPP1R1B, PPP1R3E, PPP2R1B, PPP4R3B, PRIM1, PRKAA1, PRKAR2A, PRKCI, PRKCSH, PRODH, PROM2, PROSER3, PRPF3, PRPF4, PRR11, PRR15L, PRRG4, PSAT1, PSENEN, PSMA5, PSMA6, PSMB2, PSMC4, PSMD5, PSME3IP1, PSPC1, PSPH, PTGIS, PTGR1, PTGR2, PTGS1, PTK6, PTPN14, PTPN18, PURB, PVR, PXMP4, QNG1, QPCTL, QRSL1, R3HDM2, RAB11FIP1, RAB11FIP3, RAB1A, RAB29, RAB2B, RABGEF1, RACK1, RAD1, RAP1GAP2, RAPH1, RARRES1, RASSF1, RBBP4, RBBP9, RBM3, RBM39, RBM5, RBM8A, RBMS2, RBPMS, RBSN, RCC2, RD3, RDH11, RDH13, REEP3, REPS2, REV3L, RFC2, RFLNB, RFWD3, RGL3, RGS20, RGS5, RHOA, RHOBTB3, RIGI, RINL, RINT1, RIOK3, RIPOR2, RNASEH1, RND1, RNF114, RNF141, RNF144B, RNF149, RNF19A, RNF207, RNF212, RNF213, RNF216, RNF24, RNH1, RPA3, RPAIN, RPL13, RPL14, RPL23, RPL23A, RPL27A, RPL30, RPL37, RPL37A, RPL7L1, RPP14, RPS13, RPS19, RPS20, RPS23, RPS27L, RPS29, RPS9, RRAGD, RRM2, RSAD2, RSKR, RSL1D1, RSRC2, RTN4, RUFY3, S100P, S100PBP, SACK1E, SACK1H, SAMD5, SAMHD1, SANBR, SAV1, SAXO2, SCAI, SCAMP4, SCIN, SCNN1A, SCPEP1, SDHAF4, SDR39U1, SDS, SEC13, SEC14L4, SEMA4B, SEMA6C, SERAC1, SERBP1, SERINC1, SERINC2, SERP1, SERPINE1, SERPINH1, SF3B2, SF3B3, SFT2D2, SFTPB, SFXN1, SFXN2, SGCB, SGPP2, SGTB, SH3BP2, SHC1, SHE, SHPK, SIKE1, SIN3B, SINHCAF, SIPA1L1, SIRAL2, SKA1, SKAP2, SLAMF7, SLC11A2, SLC12A6, SLC12A8, SLC15A2, SLC16A4, SLC16A5, SLC17A5, SLC19A3, SLC20A1, SLC20A2, SLC24A1, SLC25A15, SLC25A16, SLC25A29, SLC25A3, SLC25A32, SLC25A43, SLC25A45, SLC26A2, SLC2A11, SLC2A6, SLC30A4, SLC31A1, SLC35A3, SLC35E1, SLC35E3, SLC35F2, SLC38A10, SLC38A7, SLC66A1, SLC68A1, SLC9A7, SLFN13, SMARCA1, SMARCA4, SMYD4, SNAP29, SNAPC1, SNAPC3, SNED1, SNF8, SNRNP27, SNRPD3, SNTB2, SNX1, SNX20, SNX21, SOAT1, SOD2, SOX4, SPACA9, SPAG9, SPATS2, SPC24, SPCS3, SPG7, SPIDR, SPINDOC, SPIRE2, SPN, SPRING1, SPTLC2, SRFBP1, SRP54, SRP9, SSBP1, SSH1, SSR1, SSR2, SSR3, SSR4, SSU72, ST3GAL2, ST3GAL5, ST8SIA4, STAMBP, STAT2, STAT3, STEEP1, STK10, STK32A, STK38, STK4, STMN2, STOM, STX16, STX2, STX4, STX6, SULT1A1, SULT1A2, SURF4, SUV39H2, SYAP1, SYMPK, SYNJ2BP, SYNRG, SYT11, TAB3, TACC2, TAF11, TAF13, TAF15, TAF8, TAPBP, TARDBP, TBK1, TBX19, TCEA3, TCF7L2, TCHP, TCP11L1, TCTA, TCTN2, TEKT2, TEP1, TERF2, TFDP2, TGIF2, TGM2, TGOLN2, TGS1, THEM4, THEM5, TIA1, TIMM29, TIMM50, TIPE1, TKT, TLE3, TLK2, TM4SF1, TM7SF3, TMC5, TMED4, TMEM106A, TMEM119, TMEM120B, TMEM127, TMEM130, TMEM156, TMEM165, TMEM170A, TMEM192, TMEM268, TMEM278, TMEM33, TMEM38A, TMEM41A, TMEM41B, TMEM45B, TMEM50B, TMEM91, TMEM97, TMF1, TMOD3, TMPO, TMPRSS3, TMT1A, TMT1B, TNFRSF10A, TNFRSF10B, TNFRSF1B, TNFRSF25, TNFRSF9, TNFSF10, TNFSF9, TNS4, TOMM40, TOP3A, TOP6BL, TOR1AIP1, TOR1AIP2, TOR1B, TP53, TPM4, TPMT, TRAF5, TRAPPC3, TRIM14, TRIM16, TRIM27, TRIM38, TRIM5, TRIM56, TRIM59, TRIM65, TRIM69, TRIM72, TRIR, TRMT2B, TRUB2, TSLIG3C, TSNAX, TSPAN14, TTC21B, TTC9C, TTF2, TUBA1C, TUBA8, TUFT1, TXLNG, TXNDC11, TXNDC15, TXNL4B, TXNRD1, TYMS, UBA1, UBA2, UBB, UBE3C, UBLCP1, UBXN2A, UBXN4, UBXN7, UFD1, UGDH, UGGT1, UGGT2, ULK1, UPF3A, UPP1, UQCRHL, USP22, USP4, USP54, USP8, VDR, VEGFA, VHL, VKORC1, VKORC1L1, VMAC, VPREB1, VPS13C, VPS26B, VPS26C, VPS36, VPS41, VPS4A, VPS52, VPS53, VSIG1, VTI1A, VWA1, WAC, WDR12, WDR4, WDR5, WDR6, WDR86, WDR90, WIPF2, WSB1, WTIP, XAF1, XBP1, XIAP, XPNPEP3, XPO1, XPOT, XRCC2, XTBD1, YIPF4, YJU2B, YME1L1, YWHAB, YY1, YY1AP1, ZBED8L, ZBTB24, ZBTB3, ZC3H14, ZCCHC10, ZDHHC20, ZDHHC4, ZDHHC9, ZFAND2A, ZFP30, ZFP90, ZKSCAN1, ZMIZ2, ZNF101, ZNF107, ZNF117, ZNF14, ZNF141, ZNF160, ZNF264, ZNF276, ZNF320, ZNF329, ZNF337, ZNF37A, ZNF397, ZNF417, ZNF429, ZNF431, ZNF440, ZNF460, ZNF462, ZNF468, ZNF486, ZNF500, ZNF518A, ZNF528, ZNF529, ZNF543, ZNF544, ZNF552, ZNF562, ZNF566, ZNF573, ZNF580, ZNF587, ZNF600, ZNF611, ZNF619, ZNF621, ZNF623, ZNF626, ZNF639, ZNF652, ZNF668, ZNF669, ZNF671, ZNF69, ZNF696, ZNF701, ZNF707, ZNF708, ZNF710, ZNF713, ZNF714, ZNF718, ZNF74, ZNF747, ZNF761, ZNF780B, ZNF785, ZNF789, ZNF791, ZNF808, ZNF813, ZNF83, ZNF841, ZNF845, ZNF875, ZNF880, ZNF90, ZNF91, ZNHIT6, ZSWIM7, ZYG11B
Column: mmc1.xlsx-sharpnack_SupplementaryTable3_c-Target_Gene_Symbol
Caption: For a full list of genes with predicted regulatory RNA editing sites, please see **Supplementary Table 1**  Supplementary Table 1Predicted regulatory RNA editing sites in lung adenocarcinoma

Paper: PMC5828651
